Source: Rummagene, which extracts columns of genes from supplementary tables. Genes are given as human symbols even where the study used another organism, and not in the table's order.

Genes (50): ARHGAP9, ASB2, ATG16L1, ATP5F1C, C4BPB, CALB2, CCNE1, CD22, CDHR2, CPS1, CTSV, CYFIP1, DIXDC1, DTWD1, E2F5, ELK4, FAM117B, FHL2, GALNT2, GAR1, GINS1, GPR137B, INPP4B, LONRF1, MDC1, MIPEP, MRPS23, MRS2, MTA2, MYB, MYL9, NAPB, NOS3, PGM1, PIWIL1, PTBP2, RAD21L1, RPIA, SAA2, SLC17A7, TAGLN, TEX19, TNC, TSLIG3B, TSN, VIL1, ZBTB18, ZBTB5, ZCCHC2, ZNF367
Column: 12943_2017_653_MOESM3_ESM.docx-0-PCR_primer_sequences_or_source_company_reference_F-forward_R-reverse
Caption: obtained from Qiagen (Manchester, UK). The exceptions were the HERV primers and primers for PIWIL**3**  RT-qPCR analysis of 52 transcripts in TEX19 depleted cancer cell lines. The 52 transcripts were determined as the top hits (P < 0.01) from the RNA-seq data for transcript changes in SW480 (see Additional file 8; Figure S5). (DOCX 21 kb)

Paper: PMC5406905
